Source: Rummagene, which extracts columns of genes from supplementary tables. Genes are given as human symbols even where the study used another organism, and not in the table's order.

Genes (20): CYP1B1, RASSF1, SRSF2, ULBP3, HNRNPA1, BRF2, ZNF468, CDADC1, HLA-E, COX19, OSR2, RRP7A, FILIP1L, THAP2, ATP5MK, RGS2, TMEM242, ZNF227, RBM8A, CALML4
Column: CAS-111-1645-s002.docx-0-Gene_Symbol
Caption: levels of 22 genes were markedly upregulated by miR‐361‐3p inhibition in GFP‐SAS cells (Table **S2**)  Table S2  Click here for additional data file

Paper: PMC7226181
